Paper: PMC9587559
Gene lists read by software from the paper's tables and supplementary files (Rummagene). Names were converted to human gene symbols, whatever the organism studied; row order is not kept.

Column: 12911_2022_2020_MOESM3_ESM.xlsx-diff-TableS1_249_mitochondrion-related_DEGs_in_TCGA-COAD
Caption: DEGs by intersecting the mitochondrion-related gene set with the TCGA-COAD DEG datasets (Additional file **3**)  Additional file 3. Table S1: 249 mitochondrion-related DEGs in TCGA-COAD. (XLSX 30 kb)
Genes (246): AADAT, AARD, ABCA8, ABCA9, ABCB6, ABCE1, ABCG2, ACAA2, ACACB, ACADL, ACADM, ACADS, ACAT1, ACOD1, ACP6, ACSF2, ACSL4, ACSL6, ACSM5, ADHFE1, AGXT2, AKR1B15, AKR1C4, ALDH4A1, AMPD2, ANKRD61, ARMC10, ARMCX1, ASB9, ATAD3A, ATAD3B, ATCAY, ATIC, ATRNL1, BBC3, BBOX1, BCL2, BCL2L1, BRINP3, CA5A, CAPN10, CARS2, CCT6A, CDC25C, CDK1, CDK5RAP1, CEND1, CHCHD6, CIBAR1, CIMAP2, CKMT1B, CKMT2, CLIC5, CLPB, COA1, COMT, COX7A1, COXFA4L2, CPOX, CPT1A, CPT2, CRYAB, CSE1L, CTU1, CTU2, CYP11A1, CYP24A1, CYP27B1, DDIT4, DHRS2, DMPK, DNA2, DNAAF9, DNAJC28, DNLZ, DNMT1, DTNB, DTYMK, DUSP21, DUSP26, ECI2, EFHD1, ENTREP2, EPDR1, ETFDH, ETHE1, FADS1, FADS2, FAM222A, FANCG, FEN1, FHL1, FKBP10, FPGS, FSIP2, GLOD5, GLS2, GMPR, GPT2, GRPEL2, GSTP1, GTPBP3, HACD3, HEATR1, HELZ2, HIGD1A, HK2, HMGCS2, HOGA1, HPDL, HRK, HSD3B2, HSP90AB1, HSPD1, HSPE1, IER5L, IFI6, IMMP2L, KCNJ11, KCNMA1, KLHL29, KLK6, KYAT1, LACTB2, LDHD, MACROD1, MAOA, MAOB, MAPK12, MICU3, MOBP, MOCS1, MPC1, MRPL17, MRPS23, MSRB3, MTERF3, MTFR1, MTFR2, MTG2, MTHFD1L, MTHFD2, NDUFAF8, NEU4, NGB, NIT2, NME1, NME1-NME2, NOL3, NOX4, NQO1, NR3C1, NT5DC2, OGT, OTC, P2RY1, P2RY12, P4HA1, PABPC5, PAICS, PAPSS2, PDE2A, PDF, PDK4, PDP1, PGAM5, PHKA1, PIF1, PINK1, PKM, PMAIP1, PNPT1, POLG2, PPP1R12B, PPP1R14A, PPP1R27, PRDX4, PRDX6, PRELID3A, PRR5L, PRUNE2, PTRH1, PTRH2, PUS1, PUSL1, PXMP2, PYCR1, QSOX2, RIMS3, RNASEL, RPL8, RPN2, RPS6KA6, RTKN, RUNDC3B, RUVBL2, SFXN3, SHMT2, SLC11A2, SLC22A4, SLC25A14, SLC25A15, SLC25A2, SLC25A20, SLC25A22, SLC25A23, SLC25A27, SLC25A29, SLC25A32, SLC25A34, SLC25A42, SLC8A3, SLC9B2, SLIT3, SMYD5, SNCA, SND1, SPART, SPHKAP, SQOR, SSBP1, STXBP1, SUCLG2, SUGCT, TAMM41, TAT, TBC1D9, TERT, TIMM50, TIMM8A, TMEM160, TMTC1, TOMM34, TOP1MT, TRAP1, TRMT11, TRMU, TST, TUBB3, TUSC3, TWNK, VARS1, WSCD1, WSCD2, XPNPEP3, ZZEF1
